Source: Rummagene, which extracts columns of genes from supplementary tables. Genes are given as human symbols even where the study used another organism, and not in the table's order.

Genes (12): ALS2CL ARID2 FANCI INSM1 IRF6 ITGA5 P2RX7 SELENOV TMEM38B TPX2 TSEN15 WIPF3
Column: mmc2.xlsx-Table_B_1-gene; mmc2.xlsx-Table_B_2-gene; mmc2.xlsx-Table_B_5-gene; mmc1.docx-1-Gene_symbol
Caption: Supplementary data 2

Genes (10): ALS2CL ARID2 FANCI IRF6 ITGA5 P2RX7 TMEM38B TPX2 TSEN15 WIPF3
Column: mmc2.xlsx-Table_B_3-gene
Caption: Supplementary data 2

Genes (33): ALS2CL ARID2 EZH2 FANCI FN1 GJA1 GPX4 HDAC1 HMGB1 INSM1 IRF6 ITGA2B ITGA5 ITGB1 ITGB3 P2RX7 PBRM1 PIK3C3 PLK1 PLOD2 RAB5A SELENOV SERPINB5 SMARCA4 TERT TMEM38B TOP2A TP53 TPX2 TSEN15 TSEN54 WASL WIPF3
Column: mmc2.xlsx-Table_B_7-Proteins
Caption: Supplementary data 2

Genes (11): ALS2CL ARID2 FANCI INSM1 IRF6 ITGA5 P2RX7 TMEM38B TPX2 TSEN15 WIPF3
Column: mmc1.docx-0-Gene_symbol
Caption: Supplementary data 1

Genes (37): ALS2CL ARID2 EZH2 FANCI FN1 GJA1 GPX4 HDAC1 HMGB1 INSM1 IRF6 ITGA2B ITGA5 ITGB1 ITGB3 JMJD4 KDM1A KPNA2 P2RX7 PBRM1 PIK3C3 PLK1 PLOD2 RAB5A SELENOV SERPINB5 SMARCA4 TERT TLR2 TMEM38B TOP2A TP53 TPX2 TSEN15 TSEN54 WASL WIPF3
Column: mmc1.docx-3-Proteins
Caption: Supplementary data 1

Paper: PMC9359600
